Paper: PMC7644912
Gene lists read by software from the paper's tables and supplementary files (Rummagene). Names were converted to human gene symbols, whatever the organism studied; row order is not kept.

Column: fcell-08-592048.nxml--Name
Caption: PCR was performed with SYBR Green qPCR reagents (MedChem Express), using primers listed in **Table 1**  Primer sequences used in the quantitative real-time PCRMCP-1IL-1βIL-4IL-6IL-10TGF-βCD36SR-AABCA1ABCG1SR-BICD80CD40SOX3CD163CD206Arg1GAPDH
Genes (15): IL4 CD40 ABCA1 SOX3 CCL2 MRC1 CD163 GAPDH SCARB1 MSR1 IL10 ABCG1 IL6 CD80 CD36
